Paper: PMC6126332
Source: Rummagene, which extracts columns of genes from supplementary tables. Genes are given as human symbols even where the study used another organism, and not in the table's order.

Column: ol-16-04-4489.nxml--Gene
Caption: and CYP1A2 (rs12720461, rs56107638), respectively, from the Hapmap project (www.hapmap.org) and dbSNP databases (www.ncbi.nlm.nih.gov/SLP) (**Table I**)  SNPs in the SLCO1B1, SLC2A9, SLC17A1, ABCG2, CYP2C9, CYP2C19 and CYP1A2 genes analyzed in the articleSLCO1B1SLC2A9ABGC2CYP2C9CYP2C19CTP2C19CYP1A2
Genes (5): CYP1A2 CYP2C19 CYP2C9 SLC2A9 SLCO1B1
